Paper: PMC3961179 (part 3 of 3)
Source: Rummagene, which extracts columns of genes from supplementary tables. Genes are given as human symbols even where the study used another organism, and not in the table's order.

Column: pcbi.1003517.s010.xlsx-4N_Stim_OFF_ASPIRE-Table_S4N
Genes (37): ATM DGUOK FAM13B NLRP1 TAX1BP1 ANXA4 TUBGCP3 VPS13D ACOT9 EP300 ZZEF1 NLRC5 TJP2 MED23 CPD PNPLA6 ZNG1E ANXA2 IL10RA PTPRJ SEC24B SMARCA2 SMCHD1 APLP2 SZRD1 ARID4A PARP15 KMT2A EHMT1 IRAG2 PCNX1 UBR3 CCZ1 MPP7 ATE1 SPTAN1 PLB1

Column: pcbi.1003517.s010.xlsx-4N_Stim_OFF_ASPIRE-Unnamed_2
Genes (38): EP300 SMCHD1 VPS13D APLP2 IL10RA PTPRJ NLRC5 CPD ACOT9 PNPLA6 PARP15 SEC24B ATM DGUOK KMT2A NLRP1 SPTAN1 UBR3 CCZ1 EHMT1 SMARCA2 ZNG1E PLB1 TJP2 ARID4A SZRD1 TAX1BP1 ATE1 ZZEF1 ANXA2 ANXA4 IRAG2 PCNX1 FAM13B TUBGCP3 MPP7 MED23 MGAM

Column: pcbi.1003517.s013.xlsx-S7A_PrionDomainSplicedGenes-Unnamed_1
Caption: Prion-like domains of three of these (FUS, EWSR1 and TAF15) (Supplementary Figure S5 and **Table S7A**)  PD leukocyte alternatively spliced genes contain Prion-like domains. (XLSX)  Click here for additional data file
Genes (22): EWSR1 RBM34 HNRNPA1L2 RBM8A RBM6 TAF15 RBM26 RBM22 RBM41 FUS RBMX HNRNPH3 RBM18 RBM45 RBM33 RBM4B RBM25 HNRNPA3 HNRNPAB RBM19 RBMS1 RBM44

Column: pcbi.1003517.s011.xlsx-S5A-Unnamed_7
Caption: read counts compared with HC revealed 20 potential miRNA target sites in these genes (**Table S5A**)  Enriched miRNA binding sites within alternatively spliced genes in PD detected splicing events. (XLSX)  Click here for additional data file
Genes (7): GSN FCGR2C ITFG2 PTPN12 PTPRC RMC1 MGME1
